Gene lists read by software from the paper's tables and supplementary files (Rummagene). Names were converted to human gene symbols, whatever the organism studied; row order is not kept.

Genes (5): MME TNFRSF10C ALPL PI3 FCGR3B
Column: genes-15-00502.nxml-Table_2-Name

Paper: PMC11050547
